Paper: PMC11892499 (part 1 of 5)
Gene lists read by software from the paper's tables and supplementary files (Rummagene). Names were converted to human gene symbols, whatever the organism studied; row order is not kept.

Column: ADVS-11-2404510-s001.pdf-67-a_4; ADVS-11-2404510-s002.xlsx-Table_S8-Supplementary_Table_S8_Tumor_mutation_profiles; ADVS-11-2404510-s002.xlsx-Table_S8-Unnamed_47; ADVS-11-2404510-s002.xlsx-Table_S8-Unnamed_60
Genes (39): RECQL4, KMT2C, CDC27, EP300, CARD11, RET, AXIN2, INSRR, APC, CTNNB1, SPEN, ARID2, HOXB13, POLE, FOXA1, PRSS1, ATM, SETD2, NOTCH1, EGFR, COL5A1, FANCM, CREBBP, TP53, SMARCA1, TBX3, ASXL1, ERBB3, SMARCA4, NTRK1, H1-4, MET, BCL2, PDCD1, FAT1, RAD50, CHEK2, ATRX, PAX5

Column: ADVS-11-2404510-s001.pdf-67-64
Genes (38): RECQL4, RET, TP53, POLE, COL5A1, APC, CHEK2, TBX3, SMARCA4, KMT2C, CDC27, NOTCH1, ATM, ASXL1, AXIN2, CTNNB1, INSRR, ARID2, PAX5, FAT1, HOXB13, EGFR, EP300, FOXA1, PRSS1, FANCM, RAD50, MET, NTRK1, CREBBP, SPEN, SMARCA1, ERBB3, PDCD1, H1-4, CARD11, SETD2, BCL2

Column: ADVS-11-2404510-s001.pdf-68-Unnamed_7
Genes (10): APC, KMT2C, ATM, CDC27, CTNNB1, TP53, COL5A1, ARID2, NOTCH1, HOXB13

Column: ADVS-11-2404510-s001.pdf-171-Chemo-_Radio-6_No_neoadjuvant_Treated
Genes (27): AXIN2, NOTCH1, CHEK2, KMT2C, RET, BCL2, EP300, H1-4, POLE, RAD50, SPEN, SETD2, SMARCA1, APC, FOXA1, ASXL1, PRSS1, FANCM, ERBB3, INSRR, NTRK1, CREBBP, RECQL4, PDCD1, HOXB13, TBX3, SMARCA4

Column: ADVS-11-2404510-s002.xlsx-Table_S2-Unnamed_2
Genes (2347): YIPF5, ABCD4, MCM3, DNAJC16, DPY19L1, PEBP1, PRR13, ANKHD1, ORC4, CLOCK, UBE2O, YME1L1, RBBP9, TBX18, ZNF862, ABCA6, PHKA2, USP15, ZNF785, N4BP2L2, CCDC32, APP, DCAF6, BEX4, ZNF644, PRKACA, CTBS, PLAGL1, PIP5K1A, C3, USP16, RPS19, HIVEP2, TOR1A, TRAPPC9, NCOR1, PTPN11, JAK1, RBM39, TNKS, MEX3C, RPL19, HDLBP, SYT1, ASXL2, CRIP1, MBP, TRA2A, AP3B1, CDC42BPG, SERTAD2, TRIM3, COL1A1, NSUN3, BRK1, LMNTD1, COLEC12, POGZ, MTPN, CPT1C, PTGDS, AHNAK, ZNF714, PHIP, CSNK2A2, DTD1, HELB, COPS6, POT1, NLGN2, ADI1, ZC3H6, NSF, PTEN, SLC35A3, ZNF7, STARD7, CCDC117, CRLS1, RABEP1, ZBED6, CHD9, SBNO1, TK2, NGFR, CTDSP2, NAIP, RBBP5, SLC39A9, HERC4, TMEM9, ZNF106, IMPA2, NPTN, SUN1, CCNH, GNB5, MIA3, EIF1AX, RACK1, KAT8, MPDZ, PCYT1A, WWTR1, IGFBP3, CHMP1A, SLC9D1, KLC4, JAK3, CDKN1A, SNX18, CCDC88C, FAT3, CA12, UBE2D3, MYO9A, REL, USP22, SERBP1, CCDC102B, HSD17B4, CLIC1, MTX3, EDA, BOC, ZBTB8A, NCAPD2, SLC6A11, STAT3, ZFYVE26, DCTPP1, SRPK2, VPS37B, TMEM178A, CUL5, VMP1, SEC14L1, HEY1, PTPRU, OXCT1, AGPS, TNRC6B, FKTN, RUNX2, XXYLT1, CERS6, AGBL5, ZNF518B, GPCPD1, CPLANE1, SUSD2, CEPT1, HMGN1, FPGT-TNNI3K, GDPD3, SFT2D2, TSLIG3B, FBXO42, NUCKS1, GAPDH, SRGAP2, SMC3, MCL1, RABGAP1, ETS2, MYL12B, HMGCS1, SAT1, CCDC144A, SUGT1, RAD21, IRF2BP2, OSBPL8, H2BC5, RPL11, SHQ1, FOXO1, PPM1D, DNM1L, SSU72, UMPS, MAP4K4, ZNF316, PRKDC, TPR, SNTB2, SMARCB1, EPHB4, RRP1B, MPHOSPH10, HMCN1, GNPTG, PRPSAP1, POLR3C, ATF6B, PPP1R37, VCAN, LINGO1, MEF2A, AMD1, KIF26B, ZNF44, INO80E, TOP2A, MED13, PGAM1, XPOT, FAXDC2, GFER, PEG3, GRHL1, SLC16A1, LYZ, SNX27, DAG1, FZD1, SGCE, NRG3, UBC, TGIF1, SYT11, HEMK1, HYCC2, COBL, DROSHA, NFAT5, PHKB, GPM6B, ITIH1, DUX4, RIC1, RPLP1, URGCP-MRPS24, COL18A1, THSD4, PUM2, AKAP13, DAB2, PCDH7, COL5A1, DDX17, STUM, EXOC4, NIPBL, CFLAR, SRGAP3, TIGD3, TPM1, ZNF384, XIAP, ELMOD2, FSTL1, ZFHX4, SQLE, ANKRD11, RNF213, TAF15, MARCKS, MOB1B, SMCHD1, ATP6V0A2, TMEM132A, COPS2, ARMC8, RBPJ, TAPBP, ATXN1, ZNF451, TLE1, CKAP5, NPIPB5, RYBP, ZNF512, CD59, ABL1, MEGF8, PRAF2, RFLNB, TLN2, MRPS25, SLC25A36, CCDC88A, RB1CC1, PTCH2, DNAL1, RNF220, LRRC37A3, LYST, FARP1, MAVS, ANKRD50, WIF1, SNED1, PDIA3, CPPED1, TCF7L2, WASL, CD47, TSNAX, ANKRD40, DTX3L, PGRMC2, NEBL, IL3RA, USP9X, FCF1, FCGR2B, NCOA5, MORF4L1, RUNX1, ODF2, RUNX3, ZNF529, FZD4, PXDN, ZNF207, FABP5, MEIS1, AASDHPPT, CCDC200, CLIC4, SLC49A4, FBXW2, ARPC4, EIF3E, HNRNPH1, FAM20B, GM2A, ARHGAP31, ZNF146, TMEM161B, FKBP1A, RFLNA, ZFP30, HIPK2, SCARB2, VCP, KDM3A, SIAE, ATM, ZKSCAN1, MRC1, EIF5, NPEPPS, ASAH1, FBXW11, PMS2, MACROH2A1, ENTPD4, EPRS1, PTPRG, TAF9, ZNF138, R3HDM1, ARL17A, UQCRB, POMGNT1, NSD1, PRICKLE1, FBXO48, DCHS1, HSP90B1, EXTL2, HGS, DHX38, PCNX2, CDON, GPC4, ZEB2, TTC19, HIP1, ACTG1, MACO1, EIF3J, CCDC89, SLCO3A1, UBA2, KPNA5, GPS1, ZNF652, KIAA0586, PDE4DIP, TCF3, RARB, MACF1, AP2S1, IRF3, SH3BP5L, PPP1R15B, TDRKH, RBAK, HMGA2, GNAS, C1RL, BRD2, UBE3A, GTF2IRD2, TOB2, FLI1, RNF152, PLK4, AGO1, PURA, MAP1A, TAOK2, TXNIP, CREB1, ILF3, DUSP19, HP1BP3, CDK6, CBX5, WASHC4, PAM, VPS4B, COL6A1, RBMX, ZNF433, RIC3, XPO7, NECTIN4, SPART, LEMD3, PIGM, TRERF1, EP400, MMP2, CNOT1, RHOH, NPIPA8, PPP4R3B, WDR82, CCSER2, DCN, C1GALT1, SUCO, NOTCH2, TBC1D16, POLG, CMTM4, HTATSF1, KIAA1958, BCLAF1, CFAP300, EPOP, XPO1, ANKRD36C, MAPK14, ANKRD10, GOLGA8B, GOLGA4, THUMPD1, CCDC93, PHF14, ST13, CLASP2, ZMIZ1, SP3, LRRK2, YEATS2, ATP2B1, MMP16, POFUT3, NBR1, KMT2A, ZNF618, LUZP1, YAP1, DCAF16, EPOR, XPNPEP1, FRG1, SFRP1, SASH1, POTEI, TENM4, TCF25, RPL9, COL23A1, FKBP9, KLHL24, PELI2, PIK3CB, SRSF5, OTUD4, EFCAB14, BAZ2A, KCNMA1, PATJ, ADGRA3, TGFBI, VAV2, CACNA1A, PPP1R9B, FXR1, CRLF2, FAM135A, UBB, LRRC41, CHMP3, LRP10, TMBIM1, DNAH14, TLE5, NKTR, CHMP2A, MSL1, ZDBF2, USP37, GNG12, SLC4A7, ADAMTSL1, DNMT3A, TTC17, IL1R1, RFX5, KIF1C, ZNF407, GNL1, ENAH, ZNF780B, SSBP2, PARP10, PDCL, SACK1D, RSL1D1, CELF2, MIDEAS, SPRED2, ITPR1, EMILIN3, EEF1B2, BCLAF3, AGFG1, WBP11, PRKCA, FBXL20, AKAP11, ZSCAN29, SPPL2A, ITGB1, GDI1, TXNRD2, RPL14, IBTK, CACFD1, CBR4, WDR6, INHBA, GALK2, FAM229A, SGTB, CUL4B, MALT1, SLX4, GSE1, SPAG9, POU5F1B, ARHGAP5, CHM, APCDD1, TICAM1, GINS4, NCOA7, ZNF33B, DNAJB14, RPS9, EDNRA, ZBTB25, ZDHHC13, SMIM13, HSPA4L, THAP11, NRP2, WDR33, RPS27, ZSCAN12, TPM4, HNRNPA2B1, SLC6A15, ARPC3, SPECC1L, PDXDC1, MAPKBP1, PBXIP1, UBE4B, YBX3, PARP6, WDR75, UBR3, ITM2B, RC3H1, KLHL5, GALT, DYNLL2, TTN, TNPO1, UBE2W, XPNPEP3, SYF2, TUT4, RPL34, ZNF711, HMGN4, PHLPP2, PLEKHH3, ZNF518A, UBE2V1, NUPR1, ANKRD13A, PARP14, LEMD2, TIMP3, OCRL, TAF1, ROCK2, SYP, HHAT, MEST, MID1, SOS1, SELENON, MED13L, SESTD1, RMDN2, MYL12A, PTPA, VPS13A, G3BP1, MSH6, FBXO25, STK36, TMEM182, TRO, TLCD3B, HMCN2, PRR14L, GPRC5A, CNRIP1, RDH13, SYNRG, NUMB, CCDC80, NSL1, LARP1, ACBD6, UNC5C, APPL1, ROGDI, PARM1, PHLDB1, ZDHHC11, RAD50, DHX32, ANKRD36, RBM28, CRISPLD1, BANP, STAG3, HELLS, SMARCA2, CASK, PIAS2, MIPOL1, TM9SF3, ZHX3, UBXN7, PCGF3, RO60, MEIOC, RBL2, POLI, CYP26B1, MGAT4A, ZBTB20, PPIP5K2, RNF19A, GTF2I, PRIM1, NBL1, HTD2, TTLL3, GXYLT1, CHMP7, POLR1A, USP34, LTA4H, MAGI1, WNK3, PRORP, ANKHD1-EIF4EBP3, GRK2, ICMT, AVL9, MIMS2, RSF1, DMXL1, COL4A1, AKAP9, MEF2D, EPB41L1, SEMA4G, CNP, EXOSC6, SLTM, PRPF38B, TTF2, PAIP2B, PTGER4, TRAK1, UBQLN2, WSCD2, ETFDH, PMM2, COL3A1, ZNF654, BRWD3, PAX5, PRRC2B, ZNF510, MXRA7, ZNF682, DAAM2, BRAF, ATF7, UBR5, ZDHHC9, AP5Z1, SERINC5, MBD6, ANAPC4, TVP23C-CDRT4, ELF2, RPS23, ZFP36L1, CCNYL1, TPT1, CTNNAL1, MX1, TCF4, ZNF382, TMEM167B, ATP10D, ZCCHC24, DNAJB6, APBB2, FGFR2, YY1AP1, ELP2, SLMAP, MN1, CSPP1, ZC3H7A, KLHL15, FCRL4, TBX3, MTCL2, BLZF1, H3-3A, CLTC, YPEL5, SKIC8, IFNLR1, ALG1L2, EPM2AIP1, BRIP1, ADAM17, KAT5, ZNF608, KDM4B, ARHGEF12, MTMR12, MYCBP2, TANK, KDM4A, CALM2, H2AZ2, ANKIB1, TBX19, ACAP2, NR2F1, SPCS2, STRADA, SLC2A11, SATB1, ARSD, DDX21, APAF1, HOXC10, PLEKHM3, ZRANB3, CHTOP, PDGFRA, ERAP1, MLH3, MYH9, AUTS2, MEF2C, ZSCAN18, SGPL1, KMT5B, ACTB, PIGG, ZBTB21, TAF12, TRADD, CCBE1, PLEC, JUP, VOPP1, ZNF624, PBX1, RPL10, PDE4A, COX6B1, MRPL21, SMARCC2, CNTNAP1, NOL4L, NRIP1, MAP4K5, RPL15, BMPR2, EP300, SHC1, PTPRD, KANTR, ISY1, TOP2B, IL15, GFRA1, FMOD, DCAKD, CELSR1, PDCD10, AGO2, HTT, SULT1C4, ZNF217, ATP2C1, ERAP2, MYO15B, PCDH18, ZNF33A, ZDHHC15, ARPIN, FBXL3, RPS6, MYO10, ELOC, RPL3, STXBP4, BMS1, KDM2B, ZBTB37, POMK, KLHDC4, HNRNPH3, PWWP2A, MED15, APBB3, ZNF623, OXTR, ADAR, ATP11A, TBK1, MEX3A, SMAD4, SRSF3, CD40, IRS1, FNDC3A, PCDHB14, MYLK, TSPAN3, PKMYT1, COL22A1, MYH10, PSD3, ADAMTS6, SCMH1, ZNF569, ATF2, RC3H2, PIGA, ADAMTS2, RAB3GAP2, SETX, LIMD1, NUP153, MMS19, SRSF10, SESN1, NUTM2B, ITM2C, TMEM59L, DAZAP1, NDUFA13, EXOC7, CEP57, FN1, ADARB1, VPS4A, SCAPER, THOC1, NUDCD2, PIAS3, RPS24, MAF, VPS39, ALK, YWHAQ, PDCD2, KPNA4, MAPK8, ATP5F1A, RPL8, IMMT, DOCK11, EYA1, TFDP2, ABLIM1, EIF4A2, UHRF2, TAOK1, CERCAM, NUMA1, SLC12A4, PPP1R14C, FAM32A, FKBP14, TNKS2, UBE2Q1, NSMCE2, OSBPL9, KBTBD11, LETMD1, BCCIP, REST, CSNK1G1, ZNF436, TANC2, MAP4, SAMD9L, MXD4, ERI3, DEK, ABCA2, WASF2, TNC, RLIM, DNASE1, PREPL, BASP1, EIF4B, IFIT3, CACNB4, VPS54, NR4A3, PARG, TNRC18, TP53INP1, DNAJB11, ZFHX3, KANSL1, ZDHHC17, KIDINS220, PTGR3, ARHGAP35, PRMT7, CAMTA1, RP2, DOCK8, BMP7, SERF1A, MATR3, COQ8A, SMG1, GDAP1, CNOT10, KMT5C, RBM12, IFIT5, RBM17, NONO, PKD1, FGFR1, MKI67, CDAN1, SPTLC2, COL4A5, CPXM1, GTF3C6, NDUFV3, SLC25A46, PIGX, TERF2IP, ARMCX5, NRBP1, EHD2, BRD3OS, UBQLN1, NLK, MAP3K2, DPYD, ETNK1, PXMP4, MSI2, NTRK3, SMU1, PILRA, ADGRB2, ROBO3, SHPRH, TTC3, LATS1, EIF3I, DERL1, CDC5L, LRIF1, PIK3R1, BTN3A1, TTL, FTL, TBC1D4, TRAM1, HNRNPD, TNRC6C, ITGB5, THRA, NUFIP2, RTF1, MLLT6, CCNB1, MIER1, RAB11FIP5, CEP350, SIPA1L3, HEG1, USP4, LAMA2, LIG3, ASTN2, ARHGEF3, EIF3L, PNISR, DIPK2A, BZW1, TXLNG, PIAS1, HHIP, NDUFA9, COL13A1, RPS15A, APLP2, POLR2M, HNRNPC, FRAS1, PHF20, DDX46, CCDC91, GNE, TP53INP2, LRP1, TMEM123, PCBP2, RBFOX2, WAC, TASOR, SF3B1, PTMA, DEPDC1B, SH3BGRL, RBM3, ITGAV, TREH, GNA12, MRTFB, TMEM64, SLC7A6, SACM1L, RPS25, DDAH1, CREBBP, LIX1L, GNG7, SPTBN1, CRYBG3, IFI44L, TRIM44, EEA1, SREK1, IDH1, ZNF71, AMFR, DUSP3, ERCC6L2, HOXB2, PSME1, METTL6, BRD4, KCNJ6, BMP4, LARP4B, TPGS2, GRSF1, SPATA22, NUTM2A, UAP1, COL1A2, CAMSAP2, PSPC1, MICAL3, PPFIBP1, CRTAC1, PPP1R1B, TMEM45A, NTNG2, DDX6, PABPC1, TMBIM6, CEP85L, PLA2G4B, PRRC2C, THOC5, RNF24, NISCH, HACL1, RETREG3, DCAF1, TMEM68, RPRD2, UBE3B, IARS2, GNB1, RPL39, CPT1A, CANX, CCL28, AFF1, RNASEH2B, CNTLN, BACH2, FOXK1, SCNN1A, ENTPD5, SYNE2, EN1, STK25, ATXN2, ADD3, TOMM40, TULP3, ANAPC1, PDLIM5, SAMD14, PAPOLG, RPL32, LCOR, SON, KDM1B, MAU2, ZNF75A, CSNK1A1, TMSB4Y, SLC29A1, JMJD1C, HNRNPA1, ARHGAP29, VWA8, CHST2, SYNCRIP, USP9Y, GOLT1A, PTK2, PCNX1, EMP2, ITPRIPL2, ZSCAN21, NUP155, SRP19, KCTD18, FBN1, HSPA9, UNC79, ITPR2, GPI, NTRK2, BCAP31, FLRT2, LRPPRC, GLI3, CLSTN2, BHLHE41, HNRNPUL1, TMSB4X, RAD18, LBH, OR51G2, TCF12, ATP6V1G1, ADCY9, CASP2, CMIP, DDX47, CCNL1, KPNA1, PLCB2, LAPTM4A, ZNF526, RBMS3, PIP4K2B, HELZ, DDX5, EVC, NSMCE1, EXOG, PTGES3, PPIB, CERK, EEF1D, EGFR, CEP97, ARL2BP, SERPING1, INTS10, ZNF25, LRIG2, RBMS2, RMI2, TPP2, PRICKLE4, PALD1, C1QC, RPS26, CD276, MOB1A, PJA2, ZBTB7B, PLCH2, GORASP1, LHFPL6, SLC9A8, SDC2, LRRC75B, OSBPL2, ITGB8, ECHDC1, ZNF532, CD44, G3BP2, SUB1, COL6A2, NUDT3, CCNK, KRABD5, EIF3C, CEBPA, OGG1, ESYT2, NDRG3, PTPN4, NUDCD3, KIRREL2, UBE2D4, NUP160, TNS1, GCNA, CTCF, ERN1, SP110, ERGIC1, PCNX4, MTMR11, SDHAF2, DDX52, NFIX, MDM4, OLA1, TTC33, ZMAT1, MROH7, EEF1A1, LRP8, SNRNP70, AGO3, RPS11, ZNF606, SRRM2, CCP110, PDHA1, KRAS, ZRANB2, SLC4A2, SPICE1, ANKRD26, GCN1, KRT80, TP53I13, MIA2, PFKM, MAST4, ZNF621, CLK4, FAM53C, COL8A1, BCORL1, OLFM1, TSC22D3, ADCY6, FOXO3, GABBR1, KDELR1, DNAH11, ATAD2B, TUBGCP4, AARS1, PLEKHA2, ZC3H7B, NRP1, CDH11, TNFAIP2, CHD3, RXRA, BCL11A, DIPK1C, NOS1, TDRD6, ADGRA2, CUL4A, NAV2, RPL29, STS, TAX1BP1, RIPK1, KMT2E, ZNF664, STC1, SAR1A, SORT1, INPP4B, ZNF8, AKAP12, S100A13, ST6GAL2, TNFRSF19, TSPYL5, HOOK1, SFXN3, FRY, DGKH, NOVA2, TMEM42, AQP1, ROBO1, BICC1, ANTXR1, SERINC3, RTN4, KLC1, ABR, RPS10-NUDT3, YWHAZ, GRK5, TGFB3, DDX27, NDUFA12, FAM177A1, CEP63, COL27A1, CNIH1, CERS4, RMDN1, LAMB1, DSE, DZIP1L, HSPA5, BTBD3, JMJD8, SEC31A, RPN1, SMC6, PPP6R3, SENP7, RBM20, GSN, EIF2AK2, ABRAXAS1, DYNC1H1, TMTC2, ATN1, STXBP3, APOL3, ERLIN2, HSPG2, MAST2, MARCKSL1, RIMKLB, STK4, STRN4, RAB11A, CPAMD8, RBM45, MCTP2, IGK, KIF11, NCOR2, ATP7A, MLEC, WDR77, LMBR1, PTPN13, EIF4H, USP33, MCCC1, NCSTN, WWOX, MRNIP, PCDHB10, ACVR1B, TMEM33, SDK2, ALG14, ZNF304, COQ8B, PHLDA1, FLNA, GOLGA1, PNRC2, MXRA5, EIF2AK1, CD164, CDC50B, RIT1, AFF4, PRKCI, EVL, PPP1CC, CNTNAP2, ATP9B, HAUS3, THOC2, IGFBP4, RAC1, NFE2L1, TTC16, TTBK2, TJP1, KDM3B, CMTR1, MINDY4, HSPA8, ASH1L, CACNA1D, AGAP1, ALMS1, GLG1, DCLK2, TOMM20, UPF3A, R3HDM2, EBF1, CYBB, SZT2, XRN1, GUCD1, RPL37A, MLLT3, PLEKHG2, HECTD1, BCL9L, ACCS, DIS3, RPS6KA5, RAB1B, MKLN1, SLIT3, TGFB2, CCND3, LCORL, SIDT2, CNNM4, HNRNPA0, THAP3, DST, CPSF6, HIPK1, ANO6, SLC25A30, YIPF6, NHLRC3, BCL9, ESF1, SUDS3, TSC2, FER, TGFBR2, PCDHB9, ACTR3, SDHC, SLC35E2B, PWWP3B, SZRD1, RNF215, ZNF483, LRBA, MARK2, WDPCP, ZNF839, STMN1, SEMA3C, HEXA, NBPF1, ROBO2, MGA, DNAJA2, UGGT1, L3MBTL1, RPL38, PRICKLE2, ANK2, PEG10, DCLRE1A, RUNX1T1, RPL41, DNMT1, NHSL1, ARID1A, CTSB, DUSP1, TIMCC, ZSWIM6, CAPN12, COL5A2, COPA, PLXNB2, MINDY1, BHLHE40, STRADB, RNF145, HUS1, NCAM1, NBEA, MAN2B2, INTS8, FOXP1, KLF13, MRPL19, TC2N, EWSR1, SPTLC3, ZNF703, ATP5MC2, MUC6, CELF1, SHLD2, KLHL12, HIPK3, VARS2, MEAK7, DYNC1LI2, GLUD1, SYNE1, KMT2D, ARL17B, PAXBP1, SRP9, OFD1, SAMD5, ACADM, TASOR2, SPAG17, GCC2, TTC28, TJAP1, ZNF496, COL4A2, NFIB, ZNF91, NDST1, MRPL45, PTBP2, SBF1, SUPT5H, JMJD7-PLA2G4B, BAIAP2L2, ZNF266, SIN3A, IKBKB, MTHFD1L, MAGT1, TENT5C, BRD10, RAB34, PER2, UBE2H, ZFAND5, MRPL32, UBE2G2, EIF3K, MTPAP, FGD1, PMPCB, PHF1, ZNF331, POGLUT1, DPP3, SCAF11, PRLR, MRC2, SPARC, NEDD4, ARL5B, PPM1J, ARIH1, ZNF793, B4GALNT2, HSPE1, NPM1, ERCC6L, WNK1, TANC1, IFT80, PTBP1, FAM8A1, ANKRD12, BPTF, EML4, RNF168, STAT6, TPP1, ZNF93, SDR16C5, SCRN1, IARS1, SUGP1, METTL13, LAMC1, KCTD12, ZNF891, TMCO1, LRRC69, RBM5, NPTX2, DICER1, TBC1D20, MEOX2, RBM33, SARAF, CDC42SE1, NEK4, SLC26A11, ZNF141, LPP, STXBP1, WDR74, COXFA4L2, TMED4, SHC4, SMARCA1, IRX5, MITD1, GKAP1, PANX1, H1-0, UQCRC2, C2CD5, TARBP1, RPL13A, RICTOR, ARL5A, HLF, HYPK, KIAA1549, MBD5, ZNF462, NKD1, SIDT1, PRKAA1, ZDHHC20, LAMA3, RERE, BCL2, CCDC50, IAH1, VPS13C, MANBAL, LTBP4, SNX13, TMED7, SCP2, ALDH1A1, BCR, FRRS1L, POLR2A, CTNNB1, ERBB2, CSNK2A1, FOXJ3, PLCXD1, GOLGB1, HOXB8, LMO7, NFIA, SEC16A, SNRNP200, COMMD6, ZNF830, MED8, SRSF11, SYCP2L, NUCLEOLIN, CORO1C, ADGRE2, ZNF264, QKI, ADGRE5, CHTF8, PTBP3, NRDC, HNRNPU, PRPF8, DDX31, MRPS6, SLC38A2, INAFM1, MTG1, DAGLA, ACTR1B, INO80D, DIAPH1, ABCC5, IREB2, GIT2, THBS1, RHOT1, PPP1R13L, ADNP, NSD2, ENO1, CHST11, GPBP1L1, THOP1, OGFOD3, PDE4D, CCDC125, POU2AF1, KLHL36, ADAM12, YLPM1, SACS, PCNP, NEMP2, CCDC57, HOXC6, AFF3, FOS, TFG, BANK1, ELF1, SPTAN1, YIPF4, CALML4, NES, BGN, TOR1AIP2, STT3A, RBM25, EEF2, REV1, NEK1, KCNQ5, SUGCT, CRLF1, CTSA, RPL23, DLX5, ITGB1BP1, PLXNA4, KAZN, FNBP4, HECTD2, FPGS, MSANTD4, BLTP1, ACOT9, SESN3, SH3PXD2A, RHOT2, GPATCH2, NUDT21, TRIOBP, FGFRL1, DDX19B, SULF2, HPS5, GRAMD1C, CTTNBP2, CAPRIN1, FKBP10, KCTD2, ANAPC7, CDK14, TTC14, GNL3L, OGA, FTH1, SLC16A2, VSIG10, SUGP2, SEC23A, SPG7, CUL7, N4BP1, FUS, GOLM1, STARD9, MATCAP1, KIF1A, MXI1, RBM12B, TELO2, POSTN, ARPP19, RALGDS, ATF7IP, PREP, OPN3, ZMYM2, NBEAL1, DLG4, CCDC85C, SIK3, TRIO, IL6ST, CYTH3, ATP9A, CDC42BPA, UBA6, KDM5B, NAP1L1, NEMF, TIMP2, UBE2Z, PPIL2, SLC25A6, MAMDC2, NAA50, OBSCN, ZMYM5, JMY, TNS3, SIX4, PLXNA3, NFE2L2, CPNE3, TTYH3, MPRIP, MON2, EIF2S3, ITFG2, SLC30A9, PGM2L1, ELP3, TNRC6A, RPL22, TTC21B, NUBPL, HOOK3, TBCA, CAPN2, PIGQ, LRRN2, BUB3, NUDT4, CACNA1C, IGF2, DDR2, SRSF1, PNN, TRIP12, PPFIA1, ATXN7L3, DARS2, PABIR3, SPG11, OR3A2, PLEKHG1, SSPN, MFN1, DCAF8, SEC24A, PPP1R12C, MKNK1, ITGA5, MAP1B, ADGRL1, RALY, MRE11, WDFY3, NFIL3, SH3RF3, NAA30, ZNF609, PHRF1, NIPA1, SUPT16H, CAPZA1, DRC5, KDM6A, WDR73, GRB2, PNRC1, DHX8, OXA1L, RORA, FADS1, CDKN1C, SFPQ, RHBDL3, DEF6, PEAK1, NSMF, CD46, PPIP5K1, MIEF2, ZNF638, ZNF26, AP1G1, PDLIM2, DDX11, CCAR1, ANP32B, SDCBP, SLC41A1, CLCF1, PAFAH1B1, SDC3, MKNK2, RHOB, PKIA, FXYD6, ARMH3, TRA2B, DDX24, TRIM2, AHI1, ATXN7L1, MBNL1, ZEB1, KLHL42, TSPAN13, NELFCD, FRMD4A, ZNF251, GRIK3, ZFAT, FAM222B, STK10, THBD, SFSWAP, UTP4, PLOD2, CLN8, GLT8D1, CUX1, ZNF587, CHD2, PDIA6, DMAC2L, KHDC4, S100PBP, PHACTR2, DDAH2, CENPF, ASAP2, FAM199X, SKP1, OCA2, HPS3, RPL27, TRA, ATRX, PDS5A, GABPA, USF3, LDAH, TEAD2, SNX29, FAM111A, LMAN1, MPV17L2, SET, TIA1, PCMTD2, TRB, INSR, LARS1, SS18L1, ATXN2L, ATG101, WRNIP1, FBN2, RGPD2, POLK, HNRNPR, FRA10AC1, TCHP, WNT5A, CCNI, BTRC, MED28, MAPK8IP3, OCLN, RPL7L1, NFIC, ATP6V1F, BTN3A3, ANAPC5, SEMA3A, TMPO, MTR, PDXK, AGRN, LMBR1L, ZNF587B, DPYSL3, ACO2, CD81, JAG1, ANAPC16, PIK3C3, IPO7, PHLDB2, MMP14, PPME1, RGL2, CLASP1, LIMA1, CCNT1, EHBP1L1, AAK1, CEP170, IQSEC1, PHKA1, EPN1, PURB, NF1, CERS3, SRRM1, TRPS1, ITGB4, MTF2, CADPS2, TUBB3, CBX6, SPNS1, GOPC, ACTR6, PIGN, TPCN1, UBR1, NUP85, LMNB2, NFATC3, EIF4A1, NUP43, DYRK1A, LTBP3, BRWD1, FLOT2, KPNB1, MTERF1, ANKRD28, NMNAT3, IER2, RPS2, SCML2, VEGFA, INF2, STAG1, FOXN3, PTCH1, CCND1, BAZ2B, CSF2RA, UBN2, ZC3H13, UGCG, MAGED2, PSMD7, DMAP1, SETD5, RSRP1, CEP57L1, FAM168A, AHNAK2, TMEM168, PPIAL4G, SHISA2, SLC44A1, LMO1, APCDD1L, HR, GK5, SS18, IL12RB1, ZNF557, AEBP1, IL17RA, PIH1D1, SLF1, IRAK3, HERC2, KHSRP, RTL6, MMUT, RBP1, SLC25A39, PSMC2, CSDE1, ZMIZ2, SEMA5A, QRICH1, MTOR, TRPM7, CCND2, PKN2, NT5E, KLHDC1, CCZ1B, CNN3, PCSK7, EPB41, SUMO2, SULT1B1, UBR4, IGFBP5, SLC20A2, MBTPS1, NVL, HIF3A, RALGPS2, ZNF667, HUWE1, GOLGA3, KRT14, MAD2L1BP, OGT, SIX1, THRAP3, GOLM2, BORCS5, ARID1B, ADCY2, RAPH1, RAD17, RCN2, N4BP2L1, TMEM230, ADGRL2, ZBED4, CRK, COL6A3, AP1S2, RBM23, VGLL4, DDX56, ZFP91, GON4L, PPP2R5E, EIF4G2, ZNF234, ATG10, CCPG1, CA2, CTNNA1, CLIP2, CXCL12, ARMC7, RNF26, SFI1, NACA, RNF5, RBM43, KCNQ3, MED23, TUB, METTL2B, PAFAH1B2, LONP1, MYO1D, BCAP29, BCL7A, NUP50, NSD3, SOX9, SHROOM4, ARRB2, OPA1, TUG1, TAB2, G2E3, FBXL5, HSPH1, TES, ADAMTSL3, CNOT9, DCTN4, ITSN1, JAK2, UBR7, ETV6, ACVR2B, RCAN1, PDZD2, CDK10, HNRNPK, VIM, PTPRB, PEX26, TBL1X, WSB1, KDM5A, ZNF335, KMT2C, EFNA5, FAM133B, EEF1G, SMG6, KIAA0232, SPATS2L, VPS37C, MIB1, SETD1B, ABHD18, PCDHGB6, TMEM184B, BICD1, TTLL2, ZSWIM8, MSN, AFDN, PCDHGA1, CD302, RPL7A, RPA2, CDC73, HDAC2, ELK4, MZF1, HEXIM1, ALOX15, FBLN2, SENP6, LUC7L3, NHLRC2, TGFBR3, UBE2J2, SRCIN1, FMO2, STK3, NEK7, MRFAP1, UFM1, ZNF292, ZNF875, CSRNP2, RBM47, ARID2, SLC1A4, FAT1, PDCD11, MYOM1, SMC1A, PFKFB2, TMEM205, KDELR2, MIS18BP1, NR2F2, TMX4, SFTPB, RBBP4, ZC3H4, PCSK5, ZNG1A, WDR59, NCAPG2, HTRA1, LAMA5, RCBTB1, FLG2, HIBCH, TBL1XR1, STRN3, MINK1, RBCK1, ARMCX1, TAF1D, WDR27, ADD1, PPM1K, CIRBP, TRIP11, GALNT10, PHF21A, VAPA, FUBP1, ANKRD36B, CAPNS1, HMGB1, AMER2, BNC2, MAP4K3, TCERG1, H3C10, TCF20, EZH1, FBXL2, MYOCOS, P4HA1, CEP295, ABCF3, BDP1, PHC1, RMND5A, ARCN1, RANBP2, BMP5, CDC42BPB, TAS2R19, BIRC6, CPED1, EYA3, VPS13D, PLP2, DMAC1, SLC35B4, GVQW3, HHIPL2, KLF8, EPHA3, KIF1B, PALLD, ANTXR2, ATG4C, VPS33B
